Gene lists read by software from the paper's tables and supplementary files (Rummagene). Names were converted to human gene symbols, whatever the organism studied; row order is not kept.

Genes (8): ANAPC10 HK1 LCORL MAPT PRPF3 PTP4A2 SCN4A STAU1
Column: glaf196.nxml-Table_1-Nearest_genes_to_lead_SNPs

Paper: PMC12510315
